Paper: PMC3884019
Gene lists read by software from the paper's tables and supplementary files (Rummagene). Names were converted to human gene symbols, whatever the organism studied; row order is not kept.

Column: 1479-5876-11-316.nxml--Genes; 1479-5876-11-316.nxml--Variables
Caption: with the hypermethylation status of the five investigated genes in the HNSCC cases (Table **4**)  3-year overall survival and SPT-free survival rates according to the methylation status of the five selected genes and the 5-gene panelCCNA1MDAPKMGMTSFRP1TIMP35-gene panel
Genes (5): CCNA1, DAPK1, MGMT, SFRP1, TIMP3
